Paper: PMC6176024
Gene lists read by software from the paper's tables and supplementary files (Rummagene). Names were converted to human gene symbols, whatever the organism studied; row order is not kept.

Column: fgene-09-00429.nxml--AhR_Signature
Caption: Table **5**  AhR, Nrf2 and ATF4 pathways' signatures stratified in liver data and by all liver data sub-categories (“Rat Liver in vitro” data, “Rat Liver in vivo” data and “Human Liver in vitro” data)GenesCYP1A1CYP1A2TIPARPCYP1B1SLC20A1KCNT2FBXO30HSPA1BSLC3A2OSGIN1YPEL5CPT1AATF5AP5Z1MMDTGFB2ALDH1A1DDCDUTIFIT3UGT1A6TSLPAKNAHERPUD1IL23AHSPA5GTPBP2PDIA4FAM129AFIBINLCN2CTHNFE2L1LMCD1LBHFRMD6SLC39A10GPNMBANKRD1PHLDA1
Genes (24): ASB3, CCN4, CDH11, CXCL5, CYP1A1, CYP1A2, DAAM2, DIPK1A, DLL1, DNAI3, FIBIN, FLRT1, LCN2, PBX1, PDE1A, PLA2G4A, PRKAR2B, PSG5, RIPOR3, RUNX2, SLC16A9, SLC1A7, SOAT2, TIPARP

Column: fgene-09-00429.nxml--Unnamed_4
Genes (27): AURKB, BMF, DDC, DLX2, DUSP5, FBXO30, GCLC, GCLM, GLI2, GSTP1, HMOX1, HSPA1B, KIFC1, MAFF, NEDD9, NREP, OSGIN1, OSMR, PEDS1, PHGDH, PPP1R15A, RUNX3, SRXN1, TFPI, TGFB2, TMEFF2, TXNRD1

Column: fgene-09-00429.nxml--Unnamed_7
Genes (40): AKNA, ALDH1A1, ANKRD1, AP5Z1, ATF5, CPT1A, CTH, CYP1A1, CYP1A2, CYP1B1, DDC, DUT, FBXO30, FIBIN, FRMD6, GPNMB, GTPBP2, HERPUD1, HSPA1B, HSPA5, IFIT3, IL23A, KCNT2, LBH, LCN2, LMCD1, MMD, NFE2L1, NIBAN1, OSGIN1, PDIA4, PHLDA1, SLC20A1, SLC39A10, SLC3A2, TGFB2, TIPARP, TSLP, UGT1A6, YPEL5

Column: fgene-09-00429.nxml--All_liver_data
Genes (47): ABCC3, AKNA, AKR1B10, ASNS, BACH1, CYP1A1, CYP1A2, DUSP5, FBXO30, GCLC, GSTP1, GTPBP2, HERPUD1, HSPA1B, HSPA5, IL23A, IL33, LBH, LCN2, LMCD1, LONP1, MAFF, MID1IP1, NIBAN1, NREP, NUPR1, OSGIN1, PDIA4, PHGDH, PLA2G12A, PMAIP1, PPP1R15A, PRC1, PSAT1, PYCR1, SERPINB9, SERPINE1, SESN2, SLC1A4, SLC20A1, SLC3A2, SLC6A9, SLC7A1, SNAI2, SNRNP35, TIPARP, TSLP

Column: fgene-09-00429.nxml--Rat_liverin_vivo
Genes (63): ABCC2, ABCC4, ACOT2, ANGPTL4, ANXA1, ARHGEF2, AURKB, BCAT2, BET1, CASP4, CD36, CHAC1, CPT1A, CTSC, CXCL3, CYP1A1, DCN, DPYSL2, DUSP5, DUSP6, EMILIN1, FCER1G, FLVCR2, GABARAPL1, GCLC, GSR, GTPBP2, HERPUD1, HSPA1B, IFI44, IFIT3, IL1R1, IL23A, KLF15, KLF4, LBH, LMCD1, MAFF, MANEA, MMD, PCK2, PDIA4, PHLDA1, PIR, PRC1, PRKAR2B, PYCR1, RAB32, SLC20A1, SLC25A33, SLC7A5, SQOR, SRXN1, TAF15, TBCEL, TGFB2, TIPARP, TNFAIP2, TRIB3, TXNRD1, VASN, WARS1, YPEL5

Column: fgene-09-00429.nxml--Unnamed_5
Genes (33): ABCC3, ABCC4, ABCG2, BMF, BTG2, CHAC1, CYP1A1, CYP1A2, DDIT4, DHRS7, ENC1, FOXA2, GDF15, GSTP1, HERPUD1, HES1, HMOX1, HTATIP2, IP6K2, KLF15, LCN2, LDAF1, MAFF, NEDD9, OSGIN1, PPP1R15A, PSAT1, SLC38A2, SLC3A2, SLC6A9, SLC7A11, TSC22D3, USP2
